Source: Rummagene, which extracts columns of genes from supplementary tables. Genes are given as human symbols even where the study used another organism, and not in the table's order.

Genes (19): SUMO1, AURKA, NUP210, RANBP2, TP53, PIAS1, UBE2I, UBA2, RPA1, STUB1, SIRT1, DAXX, DNAJB1, SP100, DDX5, HSPA4, UBE3A, SUMO2, PML
Column: aging-15-204811.pdf-5-Gene

Genes (21): TP53, STUB1, CLPP, H3-3B, UBA2, RPA1, SUMO2, PML, RANBP2, SP100, NUP210, SIRT1, DDX5, SUMO1, PIAS1, DAXX, UBE2I, SP110, AURKA, HSPA4, DNAJB1
Column: aging-15-204811-s008.xlsx-Sheet1-Supplementary_Table_7_20_genes_with_the_strongest_protein-protein_interactions_with_the_SP100_family
Caption: to identify the 24 genes with the strongest PPIs with the SP100 family members (**Supplementary Table 7**)

Genes (20): SUMO2, UBE2I, PIAS1, H3-3B, SUMO1, DNAJB1, RANBP2, HSPA4, SP100, UBE3A, SP110, SIRT1, PML, TP53, SP140, SP140L, RPA1, STUB1, NUP210, UBA2
Column: aging-15-204811-s008.xlsx-Sheet1-Unnamed_1
Caption: to identify the 24 genes with the strongest PPIs with the SP100 family members (**Supplementary Table 7**)

Genes (285): PLSCR1, ANO9, TNFRSF14, HELZ2, ARPC2, HLA-F, PARP9, RAP2C, RCSD1, CD3E, APOL3, TRIM31, PSME3IP1, SP140L, HERC5, PARP3, OFD1, MX1, NMI, ADPGK, WDFY4, XKR9, STAT6, PSMB8, TRIM5, CORO1A, PTPN7, HERC6, WAS, ARHGAP30, PIK3CD, RHEBL1, IFI27, B2M, ARHGAP9, MNMIP1, LY75, ARHGAP25, PSMB9, ADAM8, BATF, BTLA, CD19, ARHGDIB, EPSTI1, STAT2, CD2, IFI16, FCHO1, SP110, IFI35, LPAR5, LY9, KLHL6, OASL, CD28, UBA7, XAF1, CRLF3, IFIT1, TRIM34, BST2, PLA2G2D, TMEM140, CD52, PBX4, SUSD3, CCDC88B, PLAAT4, ETV7, CD8A, BIN2, ANXA8L1, SIRPG, DNAH3, BTK, LPXN, GZMK, TNFSF8, ISG15, OAS2, ATG16L1, LAMP3, SP140, EVI2B, TRIM69, TNFRSF25, TCL1A, SASH3, KCTD5, NOP58, IFI44L, PLEK, PCBP1, CFLAR, EXOC3L4, NCKAP1L, BTN3A1, PDCD1, CCL5, EIF2AK2, CD80, IFI44, CTLA4, ZC3H12A, MXD1, CXorf38, DDX60, MYD88, P2RY10, RIPK3, MITD1, FCMR, AXIN1, EHD1, TTC31, DAPP1, DTX3L, CYTIP, ZBP1, ARHGAP15, RHBDL2, ANXA8, OAS1, GSDMB, TESPA1, PERM1, PGGHG, IL10RA, ITGAL, SLC23A3, HCLS1, FAM78A, CXCR4, TRAF3IP3, IL2RG, OAS3, STAT1, SAMD9, CD69, CD40, TRIM14, SIGLEC1, CNR2, CCNL1, MAP4K1, GPR174, CASP10, MAT2B, NLRC5, PRKD2, LTA, UBQLNL, PARP12, NFATC2IP, PRKCB, FANCA, TRIM22, CARD16, LAP3, DHX58, KLHDC7B, SH3RF2, CASP4, PLEKHN1, CXCR5, TRAT1, IFIT5, APOBEC3G, MCUB, PYHIN1, ZNF274, TAP1, CD48, ORC2, IFIT3, RSAD2, IL16, RNF213, RUFY4, GBP4, CST7, TEC, USF1, CD3G, FCRL3, IFIT2, PTMA, SRC, CD79B, UBE2L6, PARP8, GJB3, BTN3A3, HSH2D, CD38, TRIM21, RHOH, CRTAM, MICALL2, CR1, CD37, RIPOR2, TAP2, GBP5, IRF9, EAF2, IL21R, TIGIT, DDX60L, IKZF1, SMAD3, CCDC88C, HLA-DOB, WHAMM, HLA-B, CSF2RB, CD53, TNFRSF13B, ACAP1, CD27, RESF1, SELL, IL12RB1, ZNFX1, TAGAP, RTP4, AIM2, RIGI, CASP1, CD180, CXCL13, ZNF600, SAMD9L, SP100, TLR10, STYK1, SLAMF1, PTPRC, CD96, IFITM1, LY6E, GPR171, GBP1, IL2RB, SH2D1A, IFIH1, ANKMY1, ERN2, IRF4, CASP8, PML, ZAP70, RGS10, CLK2, DGKA, ICOS, RNF207, RASAL3, PARP14, CCR7, SIT1, LILRA4, PRR13, DOCK2, HDAC1, RAD51B, EPS8L1, SNX20, ARHGAP27, ITK, HLA-E, STAP1, MX2, NECAP2, CACNA1F, CMPK2, MILR1, ALPK1, CD3D, SPATS2L, USP18, FAM111A, CD247, IRF1
Column: aging-15-204811-s004.xlsx-Sheet1-Supplementary_Table_3_SP100_family_and_its_400_co-expressed_genes
Caption: among them, offering valuable insights into their coexpression patterns (Figure 4A) (Supplementary Figure 3) (**Supplementary Table 3**)

Genes (26): OASL, ANXA8L1, CRLF3, RAP2C, DDX60L, BTN3A1, MYD88, ETV7, PLSCR1, TRIM5, RESF1, STAT2, PARP8, LY75, MAT2B, PARP12, SPATS2L, CASP4, TEC, CFLAR, ANXA8, RAD51B, HELZ2, RNF213, DTX3L, NLRC5
Column: aging-15-204811-s005.xlsx-Sheet_1-Supplementary_Table_4_Distribution_characteristics_of_400_genes_co-expressed_with_SP100_family
Caption: TAP1, HCP5, RTP4, HLA-F, and IRF1 that exhibited robust coexpression with SP100/SP110/SP140L (Figure 4B) (**Supplementary Table 4**)

Genes (21): ARHGDIB, SIGLEC1, RGS10, CARD16, LILRA4, EAF2, RHEBL1, LPXN, GBP5, MILR1, APOL3, HLA-E, CD40, NECAP2, AIM2, GBP1, USP18, LAP3, MCUB, IL12RB1, HERC5
Column: aging-15-204811-s005.xlsx-Sheet_1-Unnamed_1
Caption: TAP1, HCP5, RTP4, HLA-F, and IRF1 that exhibited robust coexpression with SP100/SP110/SP140L (Figure 4B) (**Supplementary Table 4**)

Genes (91): CXCL13, TAGAP, ARHGAP9, IL2RB, PTPN7, IL16, KLHL6, RHOH, TLR10, ARHGAP30, BIN2, CORO1A, RCSD1, PRKCB, NCKAP1L, SELL, STAP1, CNR2, CD52, CD38, IRF4, CXCR4, CRTAM, IKZF1, PTPRC, CD3E, PLEK, MAP4K1, CD48, CD79B, P2RY10, TCL1A, CD53, CD37, CCR7, CTLA4, CST7, CD27, TESPA1, ITGAL, PYHIN1, CD19, LTA, ITK, FAM78A, CYTIP, SLAMF1, CD3G, FCMR, CR1, ARHGAP25, PIK3CD, DOCK2, CD3D, SASH3, ZAP70, WDFY4, CD69, BTLA, GZMK, TNFRSF13B, EVI2B, RIPOR2, WAS, RASAL3, PLA2G2D, HCLS1, BTK, CD96, TRAT1, CD247, CSF2RB, CCL5, SNX20, ARHGAP15, CD2, TRAF3IP3, SH2D1A, TNFSF8, CXCR5, LY9, SIT1, GPR174, PDCD1, FCRL3, GPR171, ACAP1, CD8A, CD180, CD28, IL10RA
Column: aging-15-204811-s005.xlsx-Sheet_1-Unnamed_2
Caption: TAP1, HCP5, RTP4, HLA-F, and IRF1 that exhibited robust coexpression with SP100/SP110/SP140L (Figure 4B) (**Supplementary Table 4**)

Genes (69): STYK1, RUFY4, CCDC88B, MXD1, ADAM8, GSDMB, ATG16L1, FCHO1, ADPGK, TNFRSF25, PML, USF1, NOP58, MICALL2, FAM111A, TNFRSF14, AXIN1, RNF207, PSMB8, MNMIP1, SMAD3, LPAR5, PTMA, ZNF600, TTC31, KCTD5, ALPK1, PARP3, PERM1, ZNF274, UBQLNL, GJB3, RHBDL2, HDAC1, CCDC88C, ANKMY1, DNAH3, TRIM31, CASP10, PBX4, ARHGAP27, UBA7, ORC2, ERN2, CACNA1F, EXOC3L4, SLC23A3, SRC, PGGHG, PCBP1, NFATC2IP, CCNL1, OFD1, ANO9, FANCA, PRKD2, RIPK3, PSME3IP1, WHAMM, EHD1, XKR9, STAT6, ZC3H12A, PLEKHN1, PRR13, BATF, SH3RF2, CLK2, EPS8L1
Column: aging-15-204811-s005.xlsx-Sheet_1-Unnamed_3
Caption: TAP1, HCP5, RTP4, HLA-F, and IRF1 that exhibited robust coexpression with SP100/SP110/SP140L (Figure 4B) (**Supplementary Table 4**)

Genes (52): ARPC2, UBE2L6, ISG15, IFIT2, GBP4, LAMP3, KLHDC7B, BTN3A3, MX1, HLA-B, DHX58, ZBP1, OAS1, SAMD9L, OAS2, TRIM34, APOBEC3G, PARP9, DDX60, RIGI, PARP14, RSAD2, IFIT5, EPSTI1, EIF2AK2, TAP2, IFIH1, CMPK2, IFI35, BST2, IFI16, TRIM69, TRIM22, IFITM1, STAT1, IFI44, TRIM14, PLAAT4, CXorf38, IFIT3, IFI44L, LY6E, IFIT1, OAS3, MX2, CD80, HERC6, CASP1, TMEM140, B2M, IFI27, ZNFX1
Column: aging-15-204811-s005.xlsx-Sheet_1-Unnamed_4
Caption: TAP1, HCP5, RTP4, HLA-F, and IRF1 that exhibited robust coexpression with SP100/SP110/SP140L (Figure 4B) (**Supplementary Table 4**)

Genes (7): ICOS, HLA-DOB, SIRPG, TIGIT, IL21R, SP140, SUSD3
Column: aging-15-204811-s005.xlsx-Sheet_1-Unnamed_7
Caption: TAP1, HCP5, RTP4, HLA-F, and IRF1 that exhibited robust coexpression with SP100/SP110/SP140L (Figure 4B) (**Supplementary Table 4**)

Genes (15): XAF1, PSMB9, DAPP1, SAMD9, IRF9, SP110, SP100, TRIM21, NMI, TAP1, IRF1, RTP4, SP140L, HLA-F, HSH2D
Column: aging-15-204811-s005.xlsx-Sheet_1-Unnamed_11
Caption: TAP1, HCP5, RTP4, HLA-F, and IRF1 that exhibited robust coexpression with SP100/SP110/SP140L (Figure 4B) (**Supplementary Table 4**)

Genes (24): H3-3B, UBE3A, PML, STUB1, AURKA, SP110, RPA1, UBA2, SUMO2, SUMO1, TP53, SP100, UBE2I, CLPP, SIRT1, NUP210, HSPA4, DNAJB1, PIAS1, RANBP2, DDX5, DAXX, SP140L, SP140
Column: aging-15-204811-s009.pdf-0-Gene
Caption: a central player (Figure 4G), exerting a substantial influence on other genes (Figure 4H) (**Supplementary Table 8**)

Paper: PMC10333092
